Paper: PMC8739441
Source: Rummagene, which extracts columns of genes from supplementary tables. Genes are given as human symbols even where the study used another organism, and not in the table's order.

Column: jitc-2021-003325supp009.xlsx-Table_S4-Table_S4_Differentially_expressed_genes_between_T_cell_clusters
Genes (1238): FBXO34, RHBDD2, AKAP13, COX4I1, TSPO, SELENOM, TANK, ID3, TMEM179B, RIN3, BACH2, KLF10, CCND2, LBH, CLNS1A, RPL30, NASP, LSP1, RPL10, ADRB2, OCIAD2, RANBP1, S100A11, RPS13, CAPN2, KRT8, COX5A, RCSD1, NCR3, HNRNPA3, PNRC1, ATP5MC3, ZFP36L2, SMDT1, CNIH1, PIM2, RPL19, ACAA2, PGM2L1, USP15, RUNX3, RNF138, CXCR3, CTNNB1, TUBB, C1QBP, MT-ND1, MICOS13, SLC25A46, ACOT9, KLRC2, NDUFS6, OXNAD1, ITGAE, CD226, RPL34, CD96, TMA7, DRAP1, NOP10, MACROH2A1, UQCRB, PPP1CB, STMN1, PIK3IP1, TPR, CCDC107, COX7C, ZNF331, DDX3X, LPCAT1, SEC61G, KRT19, NCF4, RPL5, CAP1, FYN, HAVCR2, RAB1B, SLAMF1, PTMA, PHACTR2, PAK2, MTPN, IRF2BP2, HLA-DQA1, TSC22D3, TUBA1B, REL, SCML1, XAF1, ACP5, RPL22L1, FIS1, GNLY, DOK2, NEDD8, HNRNPLL, EVL, EIF4A3, CSRNP1, NDUFA11, DUSP2, CD3D, LITAF, LMNA, ANXA2, TXNIP, GSTP1, NR4A2, ISG20, PXN, HLA-DPA1, COX8A, PRDX3, CYTIP, ATP6V0B, EIF2AK2, GALM, HSPD1, TXN, DUSP10, SAMHD1, DBI, ETS1, SPATS2L, ERAP2, TLE5, UTS2, RPS10, VIM, PRR7, MIEN1, ACTN4, FAM107B, SEM1, ITGB1, CLEC2D, TXNDC11, MYL6, SYNE1, LYPD3, HLA-DPB1, NFAT5, REX1BD, TNIP1, MARCKSL1, PPIB, CD55, SPCS2, CTSD, LAT, NOP58, KRT7, GABARAPL1, NXT1, ZNF292, HTATIP2, GALNT2, CTSW, PFDN5, RPL9, CHST11, METTL8, GAPDH, UBE2L6, ATP5MC2, MAL, TSHZ2, CCDC50, ITM2A, TSTD1, CASP1, ZRANB2, NCOR2, NR4A3, STING1, MYCBP2, PAXX, EID1, JPT1, TRABD2A, SERTAD1, IDS, TCF7, PRDM1, SHFL, HSPA1B, SNRPB, ZFP36L1, UBA52, RHOB, SEMA4D, ANAPC11, POLD4, S1PR1, ARHGAP15, PTPN11, SARAF, CCNI, DUSP16, TPP1, OGT, MACF1, PHLDB3, ELOB, PLEKHF1, GZMM, IKZF2, FOS, APOD, ISG15, GRAMD1A, ARGLU1, LSM2, CCDC69, RPS26, HSPA1A, CFL1, IER2, YIPF3, SYNE2, CLDN4, RPL24, MT2A, MT1E, GADD45A, NCOA7, SGMS1, YPEL5, ROMO1, P2RY10, PPP1R15B, RNF139, FYB1, CD27, SMC3, CBLB, CXCR4, NEDD9, RPS15A, FOXP3, TMEM258, CD53, C1orf21, RARA, BAX, MTHFD2, UBE2S, CYFIP2, EFHD2, HSP90AB1, HINT1, MSL3, DIAPH1, NBL1, ADGRE5, GYPC, UAP1, ANKRD28, IRF1, SDF4, GIMAP4, GPX4, BTG3, ZFAND5, GPR65, NR4A1, GPRIN3, CD99, DNAJB4, PYHIN1, GLIPR1, GZMA, LAPTM5, SYTL2, IDI1, INSIG1, JUN, DUSP4, KRT86, IL6ST, SMC4, ZFAND2A, LGALS9, IL2RB, RAC1, TOMM7, CD4, RNF7, RAB11FIP1, RASSF1, MPHOSPH8, CHMP1B, CDKN1A, SLC38A2, RPL12, MAP1LC3B, ZBTB1, NR3C1, RCAN3, TBCD, LDHA, MT-ND4, DDIT3, MGAT4A, RABAC1, AREG, N4BP2L2, BIRC3, GZMB, NELL2, TTN, ARRDC2, ARL6IP1, SAMSN1, TNFRSF18, H2AZ1, SYNRG, ARPC5, CELF2, HSPE1, SQSTM1, CD40LG, SERPINB9, ISCU, COTL1, CDK17, TMBIM4, MZT2B, H2AJ, NCOA3, BTLA, TNFSF9, SSBP4, SATB1, SLPI, TPM4, S100A10, JUND, ZFP36, DYNLT1, ANXA6, HIF1A, DEDD2, PRPF38B, ALG13, WDR1, TSPAN5, FBL, ITGA1, ATP6V0E1, TBX21, RPL21, PASK, RPL11, RPS23, PPP1CC, SYTL3, S1PR4, RPS29, SH3KBP1, FOSL2, RPS27, PRDX2, SLA2, MAP3K8, SELPLG, DNAJB1, ARF4, ERN1, TPI1, COX6A1, NSD3, SHISA5, PCED1B, ARPC1B, P2RY8, SSH2, NDUFA13, PDE3B, RPL8, NIBAN1, CDK6, DEK, SURF4, NKG7, NCF1, COPS9, TMEM123, EML4, HDLBP, ADI1, MYADM, RPL35A, YWHAH, CLIC3, TPST2, LY6E, PPP1R14B, ITK, IFITM1, ARIH1, TIAM1, RPL39, PRF1, IL7R, TOMM5, USP36, SAT1, AQP3, RPS12, TNFRSF1B, FTL, PIM3, SH2D2A, KRTCAP2, CSK, RAP1A, STK17B, SLFN5, NME2, CRIP1, RPS3, SNRPD3, RPL10A, CHN1, CXCR6, PRDX1, UCP2, UBC, EEF1A1, PRNP, ANP32B, UXS1, CD3G, S100A6, MGP, SRRT, OASL, PSMA7, PKM, MYL12A, KLRG1, GADD45GIP1, MGST3, STIP1, STK17A, ZEB1, CD8A, FOSB, HCST, DGKA, TBC1D10C, NAF1, CDKN1B, THEMIS, ARHGAP9, CAST, PTPN4, IL2RA, CD63, CORO1A, GBP2, SFPQ, EIF3L, HLA-DQB1, MAT2B, MAP2K3, FKBP5, GRINA, FABP5, CTSA, GBP4, RASGRP2, SUPT4H1, RPL13, DNAJA1, DYNLL1, NFKBIZ, HMGB1, LIMD2, SKAP1, DDX17, SF1, DHRS7, GLUL, GNB2, TM4SF1, GEM, ODC1, TUBA1C, ZC3H12D, ZC3H7A, ETV3, PLAC8, ISG20L2, TLN1, RPS27A, PPP1R15A, DHX36, CALML5, SERF2, UBE2B, PPP4C, RPL3, PARP1, IL16, SLC38A1, NDUFB3, MT-ND6, PDE4D, LNPEP, SRPK2, LMAN1, G3BP2, KDM6B, CCR6, RPS19, RAP1B, COX7B, PHTF2, RFTN1, NSA2, ARL4A, DDIT4, MALT1, ZEB2, UPP1, CHURC1, PRKAR1A, YWHAB, LHFPL6, PLSCR1, AHR, IFI27L2, CCL3, GNG2, MAF, PDCD4, SYTL1, HLA-C, EIF4B, PSAP, TOX, MCUB, KLRD1, BTG2, TESPA1, PARK7, PTPRE, RPS5, PIK3R1, ZNHIT1, TAPBP, PFN1, FBLN7, CTLA4, GABARAPL2, IFITM3, TRAT1, IL32, ERCC5, PGAM1, RPL37A, RHOA, ARF6, HMGN2, ADD3, SH3BGRL, MT-CO1, PSMB3, VOPP1, RPL35, ATP1B3, TIPARP, RBX1, PSMB9, ATP8A1, EIF2A, NDUFB10, REEP5, HEXIM1, RPS14, IFI6, LGALS3, BST2, IPCEF1, TRAF3IP3, ADAM10, GATA3, C12orf75, DSTN, GUK1, EPSTI1, SRP14, RACK1, BACH1, PPP1CA, CD2, TBC1D4, CCL4, CHD2, IFNGR1, ERH, ST13, IFNG, RAB29, TRAF1, YWHAZ, EIF2S3, ATOX1, HLA-B, F5, HERPUD1, SLC7A5, GIMAP7, SIAH2, NAP1L4, APOBEC3G, CD28, MCL1, PBXIP1, TLK1, PFKFB3, EIF3F, ATRX, ANXA1, HLA-A, RPL31, STOM, PSMB2, HNRNPDL, UBB, OSTF1, TMC8, BCL2, SIRPG, APOBEC3C, TNIK, P4HB, KLRC3, UQCRQ, GZMH, GPR132, NOP53, EEIG1, SPN, RAB3GAP1, SOCS3, ATP6V1F, ATP5MF, SMARCA2, ATP5MJ, CDC42SE1, LCP2, FTH1, ELMO1, PLEKHA2, MT1F, UBE2D2, IQGAP1, NABP1, RPL38, CNOT6L, PDE4B, RPL7, CYB5A, HNRNPA2B1, PRELID1, PLAAT3, S1PR5, LAYN, RILPL2, VAMP8, TGIF1, C1orf162, APEX1, FOXN2, DENND2D, ENTPD1, TUBA4A, ARL5A, CD5, SECISBP2L, CRTAM, S100A4, TNFAIP8, TMPO, EIF3E, RPL32, PGLS, FCRL6, ACTG1, HLA-DRA, MX1, HSPH1, TRAF3, CD47, RPS18, RGS2, FLT3LG, ARPC2, CPM, GK, GRB2, RPL6, STUB1, HSPA8, IL2RG, NPM1, SRSF2, TMEM14B, STAT4, CD74, GNAI2, TNFSF8, JAK1, RNF125, NACA, GLIPR2, GPR183, SPON2, SRGN, UQCR11, ADGRG1, MT-ATP8, PTGER4, CCR7, CEMIP2, JAML, RPL14, MAGOH, TMBIM1, NOSIP, PSME2, CFLAR, SOD1, COXFA4, FLNA, ANKRD37, CORO1B, TRMT112, SMS, PRSS23, SNRPD1, POLR2L, RIPOR2, KIF5B, PTP4A1, LAMTOR4, TGFBR2, COMMD7, AUTS2, NDFIP2, RGS10, BCL3, EPC1, PARP8, TNFRSF4, GRSF1, RAB27A, RAP1GDS1, CD7, PGK1, PNISR, DNAJB14, NHERF1, TES, IDH2, RPS27L, USP48, AP2M1, CIRBP, ARF5, OAZ1, NFE2L2, PDCD1, INPP5F, H3-3B, STAT3, IFI16, TGFBR3, H4C3, CAPG, LRRFIP1, HSPB1, C19orf53, SLC5A3, RPL26, RSL1D1, XBP1, DENND1B, TRAPPC1, COX6B1, APLP2, CHD1, FOXP1, NFATC1, ARMH1, APMAP, MAGEH1, FCMR, KPNA2, FKBP1A, TSPYL1, PPM1M, ICOS, AKIRIN1, MUCL1, CHST12, MRPL41, XCL2, BIN2, FAAH2, GADD45B, FKBP11, PRDX5, RPL22, FLOT1, CD83, RGCC, SESN3, TNFSF10, UXT, RAB5IF, CLU, ATF3, STAT1, HSBP1, ARPC5L, PSMB10, UQCR10, ABHD17A, ATP5MK, NDUFB7, LSM6, CHCHD2, HOOK2, ANAPC16, PRMT9, LTB, KLF6, MRPL18, GLRX, PTMS, SDCBP, CD8B, GPR171, PNP, RNASET2, WSB1, BCAS2, MYH9, EEF2, TPT1, CNST, SRSF7, MAST4, RANBP2, VPS37B, CAMK4, RPL15, TUBA1A, ALKBH7, ATM, DUSP1, PPP1R18, CMTM6, SFXN1, ARL4C, RCN2, FKBP2, NUCB2, RPS6, KLRB1, CD58, PPP4R2, BCAP31, CALM3, TYMP, CD247, PRDM2, LGALS1, NICOL1, RBL2, PPM1G, YIPF5, RPS15, RPL7A, RAD21, FAM177A1, NDUFB4, RABGAP1L, GIMAP1, CAPZB, CARD16, BRD2, THEM4, DCXR, CCND3, TAGAP, BLOC1S1, H2AX, BANF1, RPS25, SRP9, CD52, MAT2A, EZR, SASH3, TNFRSF9, RORA, PDCL3, AOAH, ZBTB38, MT1X, LAG3, TALDO1, ENO1, SYNGR2, TIGIT, RBIS, RBPJ, SRGAP3, PTPN6, SH2D1A, SRSF5, NDUFS5, PERP, NAB1, AHI1, HMGB2, AIF1, BHLHE40, GPR174, CD69, KLF3, MAD2L2, ANKRD10, GTF2B, AKIRIN2, SCP2, C12orf57, LEF1, JUNB, TAB2, HCLS1, CACYBP, ATP6V1G1, RPL4, CCDC167, TGFB1, STARD7, PBX4, LAIR2, ISCA1, BBLN, SCML4, LAPTM4A, TRA2B, GLUD1, ITPR1, YWHAQ, RASSF5, PSMB8, FGFBP2, CDK2AP2, CLEC2B, NDUFA12, MATK, RAC2, ATP5PF, ALOX5AP, LUC7L3, ITM2C, TNFRSF25, MPC2, MYO1F, AP2S1, UHRF2, CMTM7, ATP6V0C, PTPRCAP, GNL3, EIF3H, POLR2A, RPL36, MSN, IGFBP4, RPL17, EIF4A2, TMX4, NPDC1, NDUFA6, LSM3, ABLIM1, NAMPT, CMC1, ARID5B, TAOK3, SLC2A3, RPS3A, LAMP1, TSC22D2, TOB1, RPS21, SPOCK2, RPLP2, GBP5, RAB5C, NDUFB2, MIDN, POU2F2, MYO1G, PLIN2, NAA50, CD200, CLIC1, RPL29, AZGP1, GSTK1, CCL5, PTPN1, TC2N, EIF1AX, SNX5, CD84, ITGB7, SNX9, RAB9A, TSEN54, ARL6IP4, FASLG, PPP1R10, MT-ATP6, HM13, TMSB4X, OAT, WDR74, SLC16A3, SH3BGRL3, BAG3, SEC11C, PABPC1, KLRC1, NMB, PHLDA1, RALY, SPPL2A, STAM, AKNA, SSR4, VDAC1, EGR1, NDUFV2, CHCHD10, OST4, SQOR, GNG5, ADK, ACTB, MYL12B, SERPINB1, SUN2, ARID4B, PELI1, PEBP1, CD82, COX6C, RTKN2, SKIL, SEC14L1, TAP1, IKZF3, DEF6, JMJD6, BRAF, CD59, CRYBG1, NDUFS8, RPL41, FAS, MAZ, IGFLR1, POMP, DDX5, RPS4X, PAG1, ZNF683, AFTPH, PRMT2, CSTB, TUBB4B, STK38, CTSB, HLA-DRB1, RPS16, LIMS1, EEF1B2, SRSF9, TOX2, SRI, SMAP2, KLF2, CALM1, BRK1, HLA-DMA, SOCS1, NEU1, RNF19A, BTN3A2, RNF167, CARHSP1, PLEK, CCDC57, PMAIP1, HLA-DRB5, NFKBIA, ARRB2, HMGN1, NDFIP1, IFITM2, PHYKPL, PDIA6, CCR8, LDHB, NAP1L1, SC5D, ASXL2, PTTG1, RPS9, IL10RA, IFI35, PSME1, ZYX, AMD1, LEPROTL1, ITGB2, SH3YL1, MAPRE2, RPL27, RHOC, UGP2, UBL5, PTPN7, SMCHD1, AHNAK, EEF1G, SEC11A, RPL18, TMEM243, PPDPF, SELENOH, STMP1, TMEM167A, RHOG, RPS8, HMGN3, ARL6IP5, HSP90AA1, MRPS6, PFKL, CALM2, PTPN22, BATF, TNIP3, TBCB, GZMK, ID2, EMP3, ACTN1, MIF, NFATC3, RPS2, RPL36A, ANXA5, MSI2, XCL1, PSMA5, RALA, FCGR3A, CTSC, RESF1, CHORDC1, RPSA, SUMO2, ELL2, LIMA1, ITGA4, CKLF, RPL18A, PSMD13, PRKCH, ATP5F1E, EDF1, ZNF10, MAML2, RPL37, ACTR3, SELL, LDLRAD4, CITED2, CREM, MIS18BP1, DNPH1, RPLP0, PSMD8, CST7, RGS1, SIT1, PLAAT4, TMEM230, CYBA, BTG1, CYCS, DNAJB9, RHOH, CXCL13, CD9, SHMT2, ARPC3, BTF3, SELENOK, WDR83OS, LYST, PRDX6, SLA, TADA3, IL21R, KAT6B, CCL4L2, SAMD3, YME1L1, TMSB10, ABI3, HOPX, RPS28

Column: jitc-2021-003325supp008.xlsx-Table_S3-Table_S3_Differentially_expressed_genes_between_clusters
Genes (375): SPARCL1, NMB, CCL4L2, CLEC2B, SFRP1, HSPB1, TFF3, CAMK4, CRABP2, BAMBI, FYB1, SARAF, LHPP, KLRD1, COXFA4L3, TYMS, COX6C, HMGN1, LHFPL6, APOE, CXCL2, GRB7, TPSAB1, HLA-DQA1, HMGN2, GAPDH, CSRP1, H4C3, RARRES1, CD79B, ICOS, CCL3L1, PLD4, BATF, CD6, TXN, KIT, ALOX15B, C12orf75, KRT5, FLT3LG, CALD1, BIRC3, TIMP1, TUBB, STMN1, CYB5A, SPINT2, SEC61B, GATA2, GZMK, HCST, APOD, RASSF4, COL1A1, MPEG1, CDK12, SCGB2A2, DUSP4, SLC39A6, MYLK, DST, PDK4, CRYAB, COL6A3, AKR1C2, SNORC, CLDN4, SOD3, C1QB, KRT14, MARCKSL1, CD9, HMGB2, CEBPD, ATF3, PRF1, COXFA4L2, WEE1, ANXA1, KLRF1, ANKRD30A, CLDN5, HPGD, CPA3, ADAM28, MGP, EMCN, NIBAN3, GK, BANK1, CRTAM, HOPX, DUT, FCER2, IFITM3, H2AJ, GNG11, PGAP3, KRT15, MZB1, HLA-DPB1, CSF1, GZMA, IFI27, ECHDC2, LMO4, SCGB3A1, KLRC1, FABP4, CCL5, GZMM, PSAP, DERL3, FBXO32, JCHAIN, NKG7, CCL3, CD200, PTGDS, TCF4, HSPG2, RTKN2, MIEN1, CAVIN2, CLDN3, SLC18A2, CTSB, TCF7, VWF, COL18A1, MKI67, HVCN1, ALCAM, CD83, XBP1, APP, TPM2, EGLN3, G0S2, IGLL5, GZMH, LAG3, GPRC5A, ACSM3, TYROBP, YPEL5, TNFRSF1B, AZGP1, HLA-DPA1, RAMP2, LYZ, MMP7, CLEC3A, TNFRSF18, MS4A2, RHOB, RNASE1, C3, YBX3, GNLY, LTC4S, ENG, COL3A1, CST3, ITGAE, SSR4, ACTA2, AREG, LCN2, C1QC, ECRG4, CD74, CCL17, CA12, CXCL14, BGN, NCCRP1, LEF1, VMP1, CSTB, DUSP2, IDO1, IL1B, TACSTD2, RCSD1, S100A8, SPOCK2, EBI3, CD19, KLRB1, XCL2, IL7R, CFD, NAMPT, VPREB1, CARD16, ADIRF, CXCR6, DCN, LY9, CD38, MGST1, IGLL1, HDC, C1QA, FOXP3, MT1X, KRT7, FCER1G, PIP, IGFBP7, IL33R, SLPI, PPFIBP1, VPREB3, TUBA1B, TMEM176A, S100A9, LUM, PTTG1, PCDH9, GSN, ELF3, TPSD1, IRF4, TNFRSF9, TUBA4A, CAV1, SOX4, UBE2C, CTLA4, PLAC8, LYN, XCL1, TNFRSF4, LTF, CTSW, H1-2, KRT8, BACH2, MUCL1, HMGB1, PECAM1, RGS2, CD8B, FN1, KRT86, HLA-DQB1, CALML5, ZNF683, C1S, EGR1, A2M, TBC1D4, CXCL12, RGS5, GZMB, SPARC, CCL2, COL6A2, MYL9, KRT18, SMIM14, LGALS2, CD37, TFPI, CD68, PLVAP, TFF1, MS4A1, CCL21, SLC2A3, SFN, CCL4, PCLAF, FSCN1, TM4SF1, IRF7, CST7, RALGPS2, SERPING1, GEM, HLA-DRA, GLUL, KRT19, CCN1, POSTN, IL2RA, PTGER4, APOBEC3G, LILRA4, ERBB2, SERHL2, PPDPF, IL3RA, MMRN1, STARD3, ALOX5AP, CDC25B, TPSB2, FTL, FAM177A1, NR3C1, HLA-DRB1, BLK, TFPI2, FASN, TIGIT, CRIP2, PTN, LTB, FABP5, TCL1A, FABP7, MAF, ZFP36L2, KRT17, CD2, IER3, MEF2C, RUBCNL, GDF15, VWA5A, TAGLN, TOX, CD7, AQP1, NR4A3, PMAIP1, FGFBP2, S100A1, COL1A2, PRLR, PDCD1, CLU, RAG1, EFEMP1, CCR7, CD8A, LAMP3, IKZF2, CD1E, IL32, GPR183, RBPJ, NFKBIZ, CCL19, ACKR1, SAA1, GLYATL2, CD79A, UBD, CD72, PROX1, CMC1, ITM2A, CPE, CXCL13, HYAL2, ITM2C, APOC1, IRF8, NTS, LDHB, PTPRE, TNFAIP3, AIF1, HTRA1, GBP5, HPGDS, SFRP2, LEPROTL1, RGS13, CCL14

Column: jitc-2021-003325supp006.xlsx-Table_S1-Unnamed_1
Genes (5): CA5A, CA4, CA3, CA2, CA1
